Paper: PMC11992879 (part 2 of 2)
Gene lists read by software from the paper's tables and supplementary files (Rummagene). Names were converted to human gene symbols, whatever the organism studied; row order is not kept.

Column: 13073_2025_1462_MOESM5_ESM.xlsx-Recurrent_ITH_programs-Glycolysis_Hypoxia
Genes (49): TPM2, DDIT4, SAT1, TWSG1, LDHA, TRIM2, FLNB, A2M, MIF, TPI1, ANGPTL4, GAPDH, IFI6, MIA, PGK1, PLP2, P4HA1, PFKP, HILPDA, WFDC2, ADM, ETFB, HIF3A, MBP, RARRES2, OLFM1, EPAS1, CD99, FBLN2, COXFA4L2, RNASE1, PRDX4, FCGRT, GPX3, RNASE4, CHPF, TMEM176A, CFD, TGM2, GAS6, IGFBP6, PLTP, TNS1, CHSY1, HSPA2, VKORC1, LOX, LIMCH1, LPL

Column: 13073_2025_1462_MOESM5_ESM.xlsx-Recurrent_ITH_programs-ECM-related
Genes (48): TUBB3, COL3A1, SSR4, CD24, THY1, RCAN1, OSTC, CCT3, PSME2, RAN, P4HB, ATP1B3, RND3, NME1, SPON2, PLAU, GNG12, EMP1, WARS1, VDAC1, EDNRB, DKK1, MGST1, S1PR3, ITGA7, SFRP1, RDH11, COL8A1, TFPI2, ANGPTL4, SSR2, SERPINH1, THBS2, DIRAS3, COL1A2, NGFR, PCSK2, PSMD13, CTSC, MDK, ELOVL5, COL1A1, SERPINE2, GNG11, TNFRSF12A, TCEAL7, HBEGF, PDIA4

Column: 13073_2025_1462_MOESM8_ESM.xlsx-Endothelial-neoplastic-ligand
Genes (184): CDH1, ANGPTL4, COL6A3, TIMP2, NID2, VCAN, FST, SFRP1, PTGS2, PDGFC, HGF, TNFSF4, TAC1, PKM, FARP2, LAMB2, INHBA, SEMA3C, RTN4, COL6A2, TNC, FBLN2, SYTL3, THBS1, EDN1, HSP90B1, SEMA5A, VWF, FGF1, CTHRC1, LAMC2, LAMC1, CD55, NAMPT, COL1A1, PRND, PDGFD, COL3A1, CD34, GPC3, CCN2, SERPING1, COL4A1, IGFBP4, RARRES2, COL11A1, DLL4, PLTP, GAS6, RSPO3, ADM, PLAU, FGF2, LRPAP1, PDGFA, BMP8B, LAMA5, CALM2, MMP1, L1CAM, COL4A2, CD24, CNTN4, LIN7C, A2M, F8, SEMA6D, ADAM17, SERPINE1, HLA-A, CNTF, ARF1, SLIT2, RGMB, NPNT, TNFSF10, HMGB1, COL5A1, ADAM10, CCL5, PDGFB, SEMA7A, ICAM1, HLA-E, DUSP18, TFPI, IGF2, SORBS1, PROS1, MFAP2, NUCB2, PLAT, CXCL12, QDPR, JAG2, LAMB1, B2M, UBA52, CCL2, BGN, LGALS3BP, ADAM9, HLA-B, ANXA1, BST1, VIM, LPL, COL8A1, CFH, EDN3, HBEGF, SPP1, PIGF, LAMA2, ITGB3BP, TIMP1, APP, DLK1, CALM1, FN1, ADAM23, TGM2, EDIL3, EFNA1, COL5A2, CD14, PODXL, COL18A1, EFEMP2, GPI, PDAP1, GNAI2, PTDSS1, NID1, EFNA4, HLA-C, CLCF1, MDK, CALM3, LAMA4, VCAM1, TIMP3, CP, SEMA3G, THBS2, FGF7, SERPINE2, PSEN1, APOD, DLL1, CXCL8, CXCL10, IL15, CALR, MFNG, DKK1, GSTP1, SEMA3B, HRAS, GNAS, PRSS23, BMP6, RELN, CCN1, COL6A1, NGF, TCN2, PGF, JAG1, FBN1, SEMA3F, IL6, PTN, HSPG2, VEGFC, HSPA1A, COL1A2, APOE, BMP4, MFGE8, PSAP, ADAM15, NCAM1, EFNB2

Column: 13073_2025_1462_MOESM8_ESM.xlsx-Endothelial-neoplastic-receptor
Genes (153): JMJD6, ACVR2A, FLT1, NT5E, SELL, TRAF2, SLC40A1, TGFBR1, PTPRB, SCARF1, INSR, TNFRSF10D, ROBO4, TACR1, ITGA5, VLDLR, CHRM3, PDGFRB, PTPRS, BMPR1B, CD74, CHRM1, ITGA8, BEX3, CD63, NOTCH2, SELE, HLA-F, ITGB1, IGF1R, ITGA6, TNFRSF10B, GPR37L1, LHCGR, TNFRSF4, LRP5, CD93, SELP, LRP1, TNFRSF19, IL15RA, PTPRG, CD44, LRP2, DYSF, CD81, PTPRF, NRXN1, AVPR2, IL6ST, BCAM, ITGA2, MAG, PDE1C, CAV1, RAMP2, MAGED1, DDR1, TGFBR3, SORT1, CCRL2, AMFR, MERTK, KDR, CD9, ROBO1, FGFR1, ITGA3, EDNRB, MRC2, ERAP1, PLXNB2, LRP6, ERBB2, NGFR, CNR1, ACVR1, NRP1, ITGB5, EPHA4, F2R, SLC16A4, CD82, RPSA, S1PR1, LIFR, PLAUR, ITGB8, LY96, TGFBR2, DDR2, MET, UNC5B, PLD2, TNFRSF11B, P2RY12, CALCRL, CANX, CXCR4, PDE1A, THBD, NOTCH1, TBXA2R, EPHA3, ABCA1, LDLR, PLXNA2, LEPR, CD36, CD47, COL13A1, APLP2, FAS, NCSTN, CD151, PTPRZ1, FLT4, ENG, GPIHBP1, HFE, SCARB1, ITGA7, TIE1, ITGA1, GPC1, PLXND1, GPC4, NRP2, TMEM222, PTPRA, ITGB4, IL17RC, PLSCR4, F3, SDC4, AXL, SDC3, KCNN4, TNFRSF21, ITGB3, S1PR3, FZD6, AQP1, BMPR2, MYLK, ACKR1, BMPR1A, TYRO3, TLR4, NOTCH4, ITGAV, ADGRG1, PTPRM

Column: 13073_2025_1462_MOESM8_ESM.xlsx-Fibroblast-neoplastic-ligand
Genes (189): WNT16, SEMA3C, TFPI, GPI, ICAM1, LAMB2, CD14, APP, PDAP1, NID1, CCN2, NUCB2, F10, TIMP1, CALM2, HSPA1A, HSP90B1, C3, NID2, CLCF1, BTC, FGF1, GNAS, HMGB1, FGF7, HLA-C, CD55, HAS2, THBS2, NPNT, EDN3, ARF1, PLAT, PSAP, DCN, PDGFD, ADM, TNC, EFNA5, CCL5, EFEMP1, PGF, GNAI2, DHH, CCN1, COL3A1, EFNA1, HLA-A, PROS1, CALM3, COL6A3, CDH1, FST, NLGN3, SFRP1, BMP8B, EDIL3, NGF, L1CAM, SERPING1, HLA-B, MFAP2, B2M, RGMA, COL6A2, SLIT2, HSPG2, CXCL10, THBS1, LAMB1, IGF2, COL5A1, LPL, MMP2, PRSS23, FBLN1, MIA, NLGN1, SERPINE1, APOD, SEMA4C, TGFA, IGF1, CXCL8, ADAM10, IL6, CTHRC1, COL5A2, RGMB, FGF2, ADAM17, UBA52, EFNB1, VIM, SEMA3B, GPC3, PDGFA, TGFB3, C1QB, F8, NCAM1, PTDSS1, HLA-E, SPP1, EFEMP2, COL6A1, COL4A1, PLTP, CNTF, LAMA1, GAS6, LAMA4, PLAU, VEGFB, MFGE8, LAMC1, CXCL12, COL8A1, COL11A1, BGN, HBEGF, FGF19, CD34, CNTN4, TNFSF10, A2M, BMP5, LGALS3BP, SEMA7A, PKM, COL7A1, ITGB3BP, BST1, LAMA2, MDK, FN1, NTF3, LRPAP1, ADAM9, CFH, AZGP1, VCAN, CP, INHBA, DUSP18, FBN1, PDGFC, CALM1, APOE, RTN4, LAMC3, ADAM23, PSEN1, TNFSF12, SORBS1, SEMA5A, ANXA1, TCTN1, HRAS, CALR, TGFB2, BMP4, HGF, COL18A1, PTN, LIN7C, MFAP5, BMP7, SEMA4B, LAMA5, LTBP3, RELN, IL18, JAG1, RARRES2, SERPINE2, TGM2, COL1A2, DLK1, LTBP1, COL14A1, TIMP2, HSP90AA1, TCN2, VCAM1, C4B, COL1A1, PDGFB, ADAM15

Column: 13073_2025_1462_MOESM8_ESM.xlsx-Fibroblast-neoplastic-receptor
Genes (148): PLSCR4, GPC4, PTCH2, BEX3, CD4, ACVR1, F2R, ITGB5, CMKLR1, PTPRM, CD74, ADGRG1, NTRK2, TGFBR3, IL6ST, ITGA3, PTCH1, TYRO3, CNR1, DDR2, CNTN1, PDE1A, BMPR2, BMPR1A, TMEM222, MERTK, SELL, ERAP1, MAGED1, ITGA8, KIDINS220, ENG, KCNN4, DCBLD2, SDC3, MRC2, CD46, COL13A1, FAS, ITGA7, AQP1, CD81, TMEM67, LHCGR, FZD2, SLC40A1, APLP2, EGFR, IL17RC, CD36, HLA-F, NOTCH2, LRP1, CRLF1, PTPRZ1, NRP1, PTPRS, CALCRL, CD82, ITGB4, TNFRSF19, NRP2, MYLK, PDGFRB, CD44, ERBB2, SLC16A4, MAG, EDNRA, IFITM1, PLXNB3, CD9, ROBO1, NT5E, PTPRF, ABCA1, GPR37L1, GPC1, TNFRSF11B, PLXND1, DDR1, CDH19, GJB2, TGFBR1, SDC2, AMFR, CHRM3, SORT1, IL1RAPL1, PDE1C, VLDLR, PDGFRA, ITGA5, TNFRSF12A, ITGA6, ITGA2, ITGB1, THBD, NGFR, PLAUR, ITGA11, BMPR1B, ITGB8, FGFR1, RPSA, EPHA3, SCARB1, TNFRSF10B, MET, NCSTN, S1PR3, ITGAV, NEO1, TLR4, JMJD6, SDC4, HHIP, AXL, BOC, PLPP6, EDNRB, ITGA1, LEPR, TGFBR2, NRXN1, RAMP2, CAV1, FZD6, PLXNB2, ACVR2A, TNFRSF21, CD63, CANX, F3, NRXN3, LY96, HFE, PTPRG, CDH7, TNFRSF10D, TBXA2R, CD151, GCGR, NOTCH1, IGF1R, LDLR, CD47, PTPRA

Column: 13073_2025_1462_MOESM8_ESM.xlsx-Macrophage-neoplastic-ligand
Genes (173): SORBS1, VCAM1, CXCL10, HLA-B, B2M, RTN4, EBI3, FBN1, PDGFB, EDIL3, C1QA, CALM3, LAMA1, PLAU, CD40LG, PSEN1, TNFSF13, MMP7, IL18, GAS6, LRPAP1, CNTN2, TNFSF10, COL5A2, HLA-G, LAMA2, SERPINA1, THBS2, NAMPT, COL4A1, L1CAM, HMGB1, GPC3, SEMA4C, C1QB, TNFSF12, CALM2, HSP90AA1, AREG, SERPINE1, PRSS23, LAMB1, GNAS, RELN, BMP7, COL6A3, TGM2, HEBP1, NUCB2, CCL2, TNF, F10, LAMA4, FGF1, COL1A2, APOE, RPS19, SPP1, VIM, C4B, PLTP, PKM, MDK, ADAM10, FGF7, ADAM17, PLAT, ADAM15, LAMA5, SERPING1, MFNG, COL5A1, ICAM1, COL6A2, CNTF, CCN1, HSP90B1, CXCL13, CD14, EREG, LYZ, PTDSS1, IL1RN, BGN, GNAI2, FGF2, INHBA, SPON2, HBEGF, CD55, UBA52, SYTL3, APP, PTN, HLA-C, SEMA3C, GZMB, VCAN, HLA-E, PAPLN, LRP1B, CLCF1, JAG1, F13A1, ANXA1, ITGB3BP, PDAP1, HLA-A, IGF1, COL4A2, LIN7C, CCL5, SEMA4D, FN1, ADAM9, IL1A, COL1A1, OSM, IL10, S100A9, TCN2, MFGE8, CFH, CXCL8, DUSP18, TIMP1, A2M, LAMB2, CXCL12, CALR, LTB, LAMC1, SEMA3B, ARF1, FIRRM, C3, CCN2, SEMA7A, COL18A1, SEMA3D, IFNG, ADAM23, CSF1, TIMP2, TNC, GPI, PTGS2, CALM1, LAMA3, COL11A1, SERPINE2, SEMA6D, RARRES2, HSPA1A, IFNA2, COL6A1, F8, IL1B, HAS2, LPL, IL34, CDH1, HGF, PSAP, C4A, HSPG2, BST1, LGALS3BP, NID1, THBS1, COL3A1, PROS1, COL14A1

Column: 13073_2025_1462_MOESM8_ESM.xlsx-Macrophage-neoplastic-receptor
Genes (163): C3AR1, TMEM222, ADCY7, ITGA5, LHCGR, TLR1, PDGFRB, C5AR1, SDC4, MYLK, LY96, PLXND1, TNFRSF10C, ITGB1, INSR, ADRB2, TLR7, CSF1R, CD247, CCR1, TNFRSF21, PLXNB2, ADGRE2, FAS, ITGB5, NRP1, KCNN4, CMKLR1, PLAUR, CD151, TNFRSF11B, CXCR3, NCSTN, CD40, CD3D, ITGB2, TNFRSF14, S1PR3, TNFRSF10D, ITGA6, LILRB2, FPR1, RPSA, LTBR, ITGAM, IL6ST, TBXA2R, ST14, IL2RG, IL1R1, TLR4, GPR37L1, ITGA1, IFNAR1, TLR2, TNFRSF10B, P2RY12, PDE1C, TGFBR2, ITGAE, LRP1, F2R, ITGA2, EPHA3, CHRM3, TREM2, ITGAV, CSPG4, NRP2, FPR2, IL6R, SIRPA, PLD2, CD81, ITGA3, SORL1, AXL, CD9, CCR5, MERTK, CD1B, CD44, EGFR, NGFR, MET, ABCA1, TNFRSF1B, NRXN1, NOTCH1, TYROBP, TFRC, NT5E, TNFRSF1A, CANX, JMJD6, OSMR, TNFRSF12A, MAG, CD74, IGF1R, CAV1, ADGRG1, GJB2, IL1RAP, CD63, IL10RB, CD36, TGFBR1, BMPR1B, CD46, EDNRB, ITGAL, THBD, DDR1, PDE1A, ERBB3, SDC2, CD82, CNR1, GPC1, SLC16A4, ERBB2, KLRD1, FPR3, SCARB1, LILRA3, HFE, HLA-F, CDH6, CD47, CD4, CD93, TNFRSF19, SDC3, LILRB1, IFNGR1, IL17RC, ITGB8, CD3G, IFNGR2, CCR2, PGRMC1, ITGA4, TNFRSF25, PLSCR4, VLDLR, ITGAX, IL1RAPL1, ITGB4, CCRL2, APLP2, CXCR4, PLXNC1, SORT1, ITGA7, ENG, IFITM1, SELL, ERAP1, AMFR, LDLR, MRC2, NOTCH2

Column: 13073_2025_1462_MOESM8_ESM.xlsx-Pericyte-neoplastic-ligand
Genes (187): COL4A3, LAMC3, HLA-A, CCL5, LGALS3BP, DHH, HBEGF, TGM2, LRPAP1, SEMA4C, ARF1, LRP1B, MMP2, CD55, APP, MDK, PRSS23, LAMA3, SERPING1, PSEN1, APOE, BMP8B, TNC, HLA-C, RELN, SPP1, NCAM1, LIN7C, FGF1, CNTF, ADAM10, CCN2, C1QB, COL3A1, MIA, BST1, FBN1, SEMA3C, CLCF1, HSP90B1, COL9A1, PDAP1, HLA-G, PDGFB, CALR, MFAP2, TNFSF12, COL18A1, PTN, TCN2, CDH1, CALM3, IGF1, COL14A1, ADAM12, AGT, SORBS1, PGF, CALM2, HSP90AA1, LAMA5, COL4A1, RGMB, COL11A1, HSPA1A, FN1, THBS2, EFEMP1, VCAM1, FBLN1, COL6A3, CNTN2, TGFA, PROS1, RTN4, B2M, C3, TIMP1, GNAI2, ICAM1, HGF, PIGF, FGF7, FST, VCAN, FGF12, HRAS, CNTN4, COL8A1, IFNA2, PLTP, L1CAM, SERPINE2, F10, MMP9, CCN1, ADAM15, PLAU, PKM, ADAM23, HSPG2, LAMB1, TCTN1, HAS2, LAMB3, SEMA5A, CCL2, UBA52, COL5A2, PLAT, TGFB2, HLA-B, EFEMP2, ITGB3BP, VIM, C4B, GNAS, GPC3, BMP7, LAMA4, BGN, COL1A1, CP, SLIT2, BMP2, FGF2, CD14, NID2, ANGPT1, DLL1, PDGFC, FBLN2, INHBA, COL1A2, AZGP1, GAS6, DUSP18, CALM1, JAG1, TGFB3, LAMB2, LTBP3, EFNA1, DCN, NRG1, CXCL12, LPL, TFPI, COL6A1, TNFSF13, MFGE8, IBSP, TIMP2, EDIL3, BMP5, PDGFD, BTC, ADAM9, LAMC1, NID1, SEMA3B, PTDSS1, NGF, HMGB1, ADM, SEMA4B, SEMA7A, GPI, SERPINE1, ADAM17, PDGFA, CFH, RGMA, A2M, IL6, COL6A2, THBS1, COL5A1, PSAP, NUCB2, NPNT, ANXA1, DLK1, HLA-E, CXCL8, LTBP1, LAMA2

Column: 13073_2025_1462_MOESM8_ESM.xlsx-Pericyte-neoplastic-receptor
Genes (148): BMPR1B, CALCRL, MAGED1, CD151, EDNRA, FLT1, PLXNB3, LRP1, SORCS3, CXCR4, AMFR, EDNRB, CNR1, PLXND1, AXL, PLD2, PTCH1, VLDLR, NOTCH3, F2R, PLXNB2, CANX, PTGIR, BMPR2, SORT1, ITGA2, TNFRSF19, BMPR1A, CAV1, NOTCH1, ITGA3, NT5E, PTPRF, NRP1, TNFRSF11B, CD9, IGF1R, ABCA1, ITGA1, CD74, TGFBR1, CD46, CD63, PTPRA, PDE1A, ITGA6, LRP2, ERBB2, NRP2, ROBO1, ITGA5, SLC40A1, TNFRSF1A, ERAP1, EPHA2, ITGA7, BCAM, PTPRG, SLC16A4, TMEM67, PDGFRB, ITGB8, APLP2, IL17RC, IL6ST, CCR10, SDC3, CDH19, PTPRM, PLSCR4, KCNN4, ACVR2A, F3, HLA-F, DDR1, LINGO1, HFE, MYLK, TNFRSF12A, ITGB1, LDLR, CD4, MAG, IFNAR2, P2RY12, TBXA2R, CD44, PDE1B, S1PR3, EPHA3, AQP1, NGFR, NCSTN, NOTCH2, SDC2, KIDINS220, SELL, PLPP6, FGFR1, MET, TLR4, ITGAV, BEX3, PDE1C, GPR37L1, ACVR1, ITGB5, KLRD1, PLAUR, CHRM1, TMEM222, CD82, CNTN1, ITGB4, COL13A1, MERTK, PTPRZ1, FAS, ITGA11, GPC1, TLR1, EGFR, ITGA4, CHRM3, MRC2, ADGRG1, TNFRSF14, LHCGR, THBD, ENG, CD36, JMJD6, IFITM1, TFRC, TGFBR2, TGFBR3, TRPC3, DCBLD2, CD81, SDC4, DDR2, RPSA, ITGB3, GPC4, TNFRSF21, PTPRS, CD47, MIP

Column: 13073_2025_1462_MOESM8_ESM.xlsx-T_cell-neoplastic-ligand
Genes (166): CCN2, COL1A2, PLTP, EREG, C1QA, FBLN1, HBEGF, NUCB2, C4B, COL5A2, A2M, TIMP2, HLA-A, APOE, IL18, AREG, COL8A1, CLCF1, CCL3L3, SEMA3B, FGF2, RPS19, PDGFD, PDAP1, COL14A1, LAMA5, FGF1, LAMA4, LAMB1, ADAM10, TGM2, CALM2, COL11A1, CXCL12, TNFSF14, THBS1, SERPINE2, VCAM1, SEMA6D, HLA-G, LAMC1, JAG1, B2M, CXCL13, PODXL, HLA-B, TNC, UBA52, LRPAP1, SEMA4D, L1CAM, IFNA2, SLIT2, GAS6, APP, VIM, GNAS, GZMB, HSP90AA1, HMGB1, PLAT, HLA-C, LIN7C, TNF, BGN, FASLG, COL18A1, CFH, SPON2, IL16, SYTL3, FBN1, PKM, SORBS1, COL3A1, PDGFB, PTN, CCL2, ADAM17, TCTN1, CALM3, EFNA4, HGF, RELN, HLA-E, COL6A3, PSAP, COL6A2, CXCL16, DUSP18, GPC3, CCL4, PTDSS1, CXCL10, LAMA1, RTN4, GNAI2, C3, TIMP1, TCN2, IFNG, THBS2, ARF1, CCL3, ANXA1, LGALS3BP, MDK, GSTP1, TGFB3, CNTF, NID1, PROS1, CSF2, SEMA7A, OSM, F8, NAMPT, ADAM15, COL6A1, TNFSF13, COL5A1, SEMA4C, CD40LG, ADAM9, FN1, TGFB1, HSPA1A, LTB, LYZ, CCN1, CXCL8, PSEN1, PLAU, F13A1, LPL, CALR, VCAN, CDH1, LAMB2, HSP90B1, PRSS23, TNFSF10, COL1A1, SERPINE1, PTGS2, CALM1, C1QB, NCAM1, SPP1, LTA, EGFL8, EFNA1, COL4A1, LAMA2, HSPG2, MFNG, GPI, ICAM1, CD14, CD55, HAS2, IL15, C4A, LRP1B, F10, CCL5

Column: 13073_2025_1462_MOESM8_ESM.xlsx-T_cell-neoplastic-receptor
Genes (165): VLDLR, IL2RG, LY96, S1PR1, KLRC2, CXCR2, TLR1, PTPRS, GFRA1, CCR1, ITGA1, P2RY12, ITGA2, ITGB4, SELL, DDR1, ITGA5, AMFR, PDGFRB, ADCY7, LRP1, IFNAR2, CD40, EDNRB, PTPRZ1, KIR2DL3, INSR, CD82, TNFRSF19, CD247, RPSA, PGRMC1, BMPR1B, KIR2DL1, S1PR5, NGFR, NCSTN, GPR37L1, IGF1R, CCR5, TNFRSF6B, TMEM222, IFITM1, KIR3DL1, TBXA2R, ITGAL, ERBB2, CD46, CAV1, S1PR3, CD47, EPHA3, HFE, JMJD6, SORL1, APLP2, TFRC, ITGA8, EPHA1, IL1RAPL1, CD81, FAS, ITGB2, ABCA1, CD44, LHCGR, PTGDR, TLR4, THBD, PLXNB2, CD9, SDC1, PDE1A, ENG, TNFRSF10B, IFNGR1, SLC16A4, IL2RB, GPC1, KLRD1, CXCR3, ITGB5, CD109, OSMR, TNFRSF14, ITGA7, MERTK, TGFBR3, IL6ST, PDE1C, ITGAM, ITGB8, ITGB7, CHRM3, S1PR4, TNFRSF1A, DCC, MRC2, CD63, CXCR4, SCARB1, ERAP1, CD74, PLD2, TGFBR2, TREM2, PTPRA, CD3D, TNFRSF21, C3AR1, ACVR1, ADGRG1, TNFRSF10D, AXL, KLRC1, NRXN1, CCR4, IFNGR2, CD79A, CNR1, KIR3DL2, KIR2DS4, NCR3, CANX, TNFRSF1B, ITGAV, SDC4, CD151, MYLK, C5AR1, SLC45A3, CCR10, ITGB1, CSPG4, NRP1, PLAUR, CCR3, MET, SDC3, CXCR6, EDNRA, TYROBP, CCR2, ITGAX, F2R, CD3G, HLA-F, TGFBR1, NOTCH1, SORT1, ERBB3, LDLR, LILRB1, LTBR, NOTCH2, CD4, ITGA6, ITGAE, KLRG1, TRAF2, KCNN4, ITGA4, ITGA3, TMEM67, EGFR

Column: 13073_2025_1462_MOESM10_ESM.xlsx-22_deletion_top_genes-Upregulated_genes_in_Fibroblasts_with_22_del
Genes (99): CCT8, CPXM1, BEX3, RBP1, ANAPC13, PTEN, AP2M1, COL5A2, COL3A1, COL4A1, NID1, BST2, VCL, CDC42EP4, GANAB, PSMA1, SIPA1L1, FXYD6, PLAU, CST1, WIPI1, STAT1, SCN7A, FMOD, IFI44L, PSMA3, LGALS3BP, MTMR11, LAMB1, ARF4, SCPEP1, TSC22D3, GNG5, NID2, IFNGR1, AP3S1, MDK, ALDH1A1, FMO2, CALCOCO2, OSTC, MRPS6, CCPG1, CLDN11, RCN1, TPCN1, CDH11, MAGED2, S1PR3, SPARCL1, ATP5F1A, ISG15, COL8A1, RNF115, PDIA3, COL15A1, BNIP3L, ADH5, LAMA2, SRGN, C7, SMIM3, SRPX2, IFI27, PCDH18, CLIC4, YIPF3, ENG, CRISPLD2, FKBP5, DHX15, TMEM204, P2RY14, F3, MEST, TRIM22, LAMC1, GASK1B, IFITM1, UBE2L6, PHLDA1, ITIH5, P4HB, FHL2, CD164, SLCO2B1, F2R, TFPI, PTGDS, PCYOX1, SLC29A1, FRZB, OLFML3, IFI6, PLOD1, ITGA10, GRAMD2B, PLXDC2, SEC14L1

Column: 13073_2025_1462_MOESM10_ESM.xlsx-22_deletion_top_genes-Upregulated_genes_in_Pericytes_with_22_del
Genes (96): CRYZ, PTP4A1, TMEM263, CCND1, MRPL32, GANAB, CCT8, CDC26, RAB34, BLCAP, ACTL6A, PXDN, ASAH1, GPX3, SEC13, NAE1, TMEM167A, DUSP14, DERL2, DNAJB6, ITGA4, ASAP1, CSDE1, SERP1, CDC50A, PON2, NDUFA12, SNRNP27, OSTC, TRAPPC4, CAPZA2, MRPS14, PMP22, BCCIP, ADAMTS4, ITGA1, TOMM5, GRN, TMEM165, IFT57, FSTL1, CERS2, CD36, RPS4Y1, IL32, PNMA1, CLNS1A, SARAF, LAMB1, IP6K2, THY1, ESAM, CTSC, BEX4, ARMCX3, NSMCE1, CCT5, MOCS2, PAMR1, APLP2, ADAM9, SRP9, LAP3, LASP1, DAP3, ANXA2, ATP5F1C, PSMD2, UBA3, CYB5A, CD276, ITFG1, CBX3, VCP, GLOD4, GNG10, SEPTIN4, AP2M1, HIBCH, ARL6IP5, SNX6, PIK3C3, IFIT3, SUPT4H1, OCIAD1, F2R, SYTL2, PHB2, OAT, CCND2, LURAP1L, MRPL3, NAA20, IFI6, SGCE, HSPA4
